Source: Rummagene, which extracts columns of genes from supplementary tables. Genes are given as human symbols even where the study used another organism, and not in the table's order.

Genes (117): CCNI TMEM185B GRK5 SLC24A1 WDR6 SCUBE2 GOLT1B SNIP1 RSL1D1 AFMID ADAP1 NICN1 CRIPT RAD21 NCOA7 ARHGEF6 NIN COX20 SAP130 B4GALT5 GLI3 ACAT1 HDAC4 CCND1 NOA1 CIDEB RASSF7 SNX16 YWHAQ ITCH EIF3G STK32B BTRC ACY1 MYO1B TMSB10 PIGA CTTN MLLT11 MRPL50 CCDC106 TTC17 LTBP3 FGD3 VCAM1 SSH3 TIGD7 PLEKHH1 NUS1 SEC61B PHTF1 PLCB1 MYO1C SS18L2 TCF25 IMPDH2 GPX4 MRPS27 RBM5 DNAJC8 S100P PMPCB EEF2 CARD10 PATJ HOOK2 PERP SNRPG DDIT3 HENMT1 MZF1 CRYL1 PPP1R9A ODF2 SCNN1A NOP53 ENTPD4 STIP1 FLII MBIP TK2 ACADVL SHROOM3 PTER DEAF1 TMEM192 B4GALNT4 DNA2 NUDT6 DPM2 ANKS1B PGGHG PSMB2 CHD3 CASP6 NISCH ANO9 GPKOW CYP4V2 PNO1 MRPL23 NEK2 TRABD FJX1 TSR1 FCGBP SEC22B TRIP6 GRK4 ZUP1 CRACR2B MYOF FBXW4 TRPS1 ERLIN1 EPHX2 ZNF444
Column: 13058_2019_1223_MOESM2_ESM.xlsx-TableS6-Unnamed_8
Caption: can be considered an assessment of the validity of those findings: Inflammatory-GS [11], STAT1-GS [1**2**]  Additional file 2. Table S1. Published gene-signatures. Table S2. Study endpoints. Table S3. Study demographics. Table S4. List of patients and their status of HER2, Ki67 and CCCA. Table S5. Ki67 data summary. (A) Percentage change in Ki67 expression after 2-weeks AI-treatment. (B) Anti-proliferative response summary. (C) Summary of number of tumours that reached CCCA. Table S6. Genes whose baseline expression significantly correlated with Change.Ki67 (p < 0.005) in HER2- group. Table S7. Unpaired t-test of significance for the difference between two-group means: i) non-responders vs responders; ii) noCCCAs vs CCCAs in HER2- group. Table S8. Genes whose baseline expression significantly correlated with residual Ki67 (p < 0.005) in HER2- group. Table S9. Pathway analysis of genes in Table S8. Table S10. Genes whose baseline expression is significantly different (p < 0.001) between CCCA and noCCCA in HER2- group. Table S11. Genes significantly regulated by AI with p < 0.005 by univariate Two-sample T-test in HER2- group. Table S12. Top 20 AI-downregulated / AI-upregulated genes, and additional AI-regulated genes of interest identified from HER2- paired tumours. Genes were ranked by fold-change (FC). The Significantly different (p-value) derived from Mann-Whitney test comparing the relative change in expression of a given gene in the HER2- group versus the HER2+ group. ns: p >= 0.05. Table S13. Enriched canonical pathways of the significantly AI-regulated genes in Table S11. Table S14. Correlations of the change in ESR1 / gene-signatures and change in Ki67 / residual-Ki67 in i) HER2- group, ii) HER2+ group, iii) Significance of the difference between the 2 correlation-coefficients. Table S15. Genes significantly regulated by AI with p < 0.005 by univariate Two-sample T-test in HER2+ group. Table S16. Genes whose baseline expression significantly correlated with Change.Ki67 (p < 0.005) in HER2+ group. Table S17. Genes whose baseline expression significantly correlated with residual-Ki67 (p < 0.005) in HER2+ group

Genes (606): GCNT1 YWHAQ FMO5 PERP BCL2 PEDS1 KIF13B DUSP2 ANKAR ZNF444 CYB5D2 CITED4 NCOA3 TMC5 COX20 RMI2 SLC49A3 TIMELESS CMC2 GOLT1B SLC25A19 NDC80 STC2 SLC38A6 GPSM2 BUB1 CCNDBP1 KNTC1 VAMP2 DEK DCAF13 VWA5A TYMS SPIN4 UBE2T FLII CNIH4 ST6GALNAC6 SGO2 RNF207 SAPCD2 CCNI RASSF7 LAGE3 YWHAZ SFPQ MYO6 PPL TOLLIP RNASEH2A DYSF RACGAP1 OSBPL1A SCUBE2 UHRF1 MYO1B CDCA7 SYT17 EPSTI1 MAP2K4 DTL KIF20B NARF TMSB10 HNRNPDL C6orf141 DELE1 ECHDC2 PTGES2 FGD3 TXNRD1 SLC36A1 LAMB2 KDM4B CENPM PGK1 HEMK1 SAP18 CTSA SLC25A12 CD151 SPART INTS2 FPR3 PCBD2 PDLIM1 TPD52L2 GNS TPX2 STAT1 HMMR BORCS6 DHRS1 TOPBP1 DNMT3B INTS8 RAD54L RPP21 CCNB2 CYBRD1 TTC17 MELK RPL13A UQCRHL YARS1 CNIH2 SUSD3 RNH1 DRAM1 CBX2 MUC1 IRF9 PPP1R9A TACC3 MAD2L2 SHROOM3 MARCKS IFT88 ALDH6A1 MYL5 SLTM KLF11 AZGP1 DDIT3 ARL6IP1 KDSR DYNC2I2 JPT1 ACAT1 ATP5F1B BORCS7 IGBP1 DEAF1 SEMA6A NUF2 MRPS31 ITCH NEIL1 PCF11 ZNF18 PSMD2 FBXW4 PBK TROAP RFC5 GRK4 ZNF425 C1orf198 ITM2C KCNJ8 MYCBP2 GINS3 DUSP10 CCL8 HSPA2 EIF4B LIG1 MVP RGL2 CMYA5 ATAD2 MS4A4A CDCA3 SMC2 POR CKAP2L RAB34 STARD13 MTFR1 CPLX1 POLA1 C2 CKAP5 KIF15 LAG3 HHAT MYOF NR2C2AP ERMARD EAF2 EIF4A3 PIGA ANO9 NTN4 TMEM176B RPIA PNO1 SASS6 CLCC1 NEK2 EPB41L5 TBC1D31 SNIP1 ZNF385D EIF4EBP3 CENPF MZF1 FOXM1 VWA1 CGNL1 PIR MRPS6 PARP3 NETO2 MLLT11 SNRPG EZH2 IFI27 ACAA1 TUBA1C PPM1G PARPBP IFT46 JMJD6 ZMYM2 JAKMIP3 DDX49 RILPL2 MTFR1L MMS19 TGFBR3 SUV39H1 PHGDH EIF3G TNFRSF10B HDHD2 OASL MTDH PSRC1 CIDEB BOLA2 DNMT1 ECE2 MAPRE1 CDK4 HIBCH FCER1A NME1 PTTG1 AURKA PLA2G4B CARD10 POLE2 UBE2C SMPD1 FANCE POLR2L PURA NRM CELSR3 CCDC32 SPC24 THNSL1 MCM6 SPTAN1 PJVK CENPW DSN1 GRK5 POGZ ANKRD10 MRPL15 RNF213 EIF3L NCAPG NOP53 CCNE2 ABLIM1 CRY2 PON2 DBR1 ASPM NAT1 CYP4V2 TNS2 KIF20A CDKN2D MAN2C1 PIP4K2C SLC25A13 TRAPPC10 TRIM8 STIL MSRA TIMM17B GLB1L CEP55 P4HA1 FANCI CXCL10 NUS1 LRR1 RBM5 NUDT6 RECQL4 LAPTM4B UBE3A PLD2 CD24 HSF4 CCL2 EAF1 PMPCB FANCD2 MAPDA EIF2A UBA6 H4C3 CYRIB SAP130 RPL4 TMEM9B TOP2A PSMC3IP KIF14 RSAD2 GLI3 ESPL1 MST1 BTRC SNF8 CLTC RAD21 COLGALT1 MXD3 CHAF1B CENPN DAG1 TRABD HENMT1 KIF2C NELFE VCAM1 DDX39A VMA12 ARHGAP18 PNPLA2 LETMD1 PPP1CC B4GALT5 PTMA MCM2 HROB MYO9A HJURP ANKRD30A LIAT1 ERCC5 CENPU EVL YIF1B MKNK2 CENPE PAN3 RABEP1 N4BP2L2 LNX2 NDUFB9 SLC24A1 XPO5 CDC20 DYNC2H1 TNFRSF14 OAS3 STX2 LACTB2 PNKD NOXA1 BPNT2 CCND1 TMEM263 TMEM132A ANKHD1-EIF4EBP3 DLGAP5 E2F2 SNRPB RAD54B BUB1B GBP1 EGLN2 MRPS7 SNUPN CDKN3 PSIP1 TTF2 CRYL1 ARNT2 TTK RAB17 ZNF839 AURKB ZBTB4 TUBG1 SEC61B PLK2 WIPI2 PIK3R1 MCM7 UBE2N GGH LRIG1 DONSON CDK2 SLC27A1 CHCHD2 BIRC5 HAUS8 NOSTRIN TRIP6 AMY1B ICE2 TMEM237 ANLN CTPS1 SPAG1 ABHD14B TMEM91 C11orf52 NISCH SPOP TRIM66 CKS2 NUP85 DIXDC1 ARSB SSH3 GPKOW CCDC86 SPAG9 SYTL4 ROMO1 CCNA2 ATP5F1D CIRBP MRPL23 EPS8L1 SEC14L1 NICN1 HERC6 DSCC1 AMY1A PTDSS1 CX3CR1 CYB5D1 NSA2 RPL3 TRIP13 ZWINT GPX4 EPHX2 NXF1 PIGU RSL1D1 ANKRA2 NUP205 MCM4 CCDC25 ACTR3 LGMN POC1A ACADVL CIPC RAD51AP1 BBS1 CKS1B ABRACL ANKS1B HDAC4 RHOBTB2 ECT2 PRAG1 LMNB2 SAMD9 SORBS2 TUBA1B RPL32 MRPS27 SKA2 PCM1 GSK3B TCEAL4 AFMID MTCH1 LRP5 NDUFAF1 RBIS SLC35A2 SLC46A3 PIAS1 IMPDH2 CFAP70 CHD3 STIP1 OIP5 C1RL WARS1 ZUP1 KIFC1 HES6 CAND1 PIEZO2 TMEM185B GNPNAT1 PATJ TEDC2 XPC ZNF33B CLK1 MTIF3 TEF POLR2D TK2 STMN1 EMC2 SERGEF ASF1B TMEM183A TSPAN17 WSB2 TRRAP KIF23 MCM3 CCDC59 KIAA0753 SEL1L3 WFS1 MSH6 EXO1 DNAJC9 CCPG1 DERL1 MCM10 RPS29 GMNN SPDL1 S100A13 NEMP1 MSH3 LIMCH1 PRIM1 GNAI3 POLQ HOOK2 CYP21A2 MYO1C NUP107 EPS8 CRACR2B CCDC167 GPD1L LTBP3 SLC7A5 SNX1 SH3RF2 PRC1 ZNF395 ACSF2 PRELID1 MYO5C CDCA8 PSMB2 NT5DC1 USP4 CHN1 MICALL2 ACY1 USP1 SRSF5 FBXO5 KIF11 CASP6 WDR6 AKAP8 NKIRAS2 TTC14 CDCA5 CDC7 SORL1 ADAP1 CDC45 FEN1 SIN3A CCNB1 ANAPC11 DHTKD1 MRPL12 DNAJB11 CENPK NFIX SLC52A2 PGGHG CFB SCNN1A STK32B NUSAP1 FCGBP EEF2 AMT COQ2 HYI PLK4 GAPT MIDN MPHOSPH8 HACL2 PARP2
Column: 13058_2019_1223_MOESM2_ESM.xlsx-TableS8-Unnamed_8

Genes (123): CDKN2D MAD2L2 HJURP MCM6 MRPS31 NUF2 CDCA5 DNAJC9 CCNB2 E2F2 NUSAP1 RACGAP1 SEPTIN3 CDK2 NCAPG DLGAP5 TTK DDIT3 CDCA7 FANCI UBE2T TIMELESS CYBRD1 FOXM1 CCNA2 BTRC ZWINT PSRC1 ASPM MCM4 TRIP13 UHRF1 ECT2 SLC25A12 CDC20 TOP2A KIF2C CCNB1 AURKB CENPW PARPBP AURKA HROB RAD51AP1 EZH2 CEP55 CDCA3 SPIN4 DYNC2I2 CENPE CENPN FCGBP CDCA8 CFB TPX2 TRRAP MELK KIF11 KNTC1 KIFC1 MCM10 PRC1 MTIF3 MTFR1 CKS2 BUB1 ANLN B4GALT5 TUBA1B FBXO5 EPHX2 RAD54L KIF20A ANKRA2 POC1A SORBS2 CX3CR1 PTDSS1 CRYL1 STIL EXO1 PTTG1 SCUBE2 DDX39A CENPM NEMP1 DNMT3B CRACR2B CDKN3 ALDH6A1 DTL RNASEH2A BIRC5 NEK2 CDC45 KIF15 DDX49 UBE2C HMMR DSN1 RMI2 POLQ SLC52A2 CMC2 OIP5 STMN1 CENPF ASF1B SORL1 XPO5 FANCD2 GAPT MCM2 ZMYM2 TROAP CCNE2 CKAP2L SPDL1 ESPL1 RECQL4 TEDC2 NTN4 KIF13B
Column: 13058_2019_1223_MOESM2_ESM.xlsx-TableS10-Unnamed_11

Genes (873): HOXA9 PLK1 CTPS1 IGIP PIF1 ANXA7 LARP1 DTL TMEM43 POLR2D OAF NR2E3 NT5DC3 TFF3 CHEK1 PUS7 RIN2 SH3RF1 BOC SLC15A4 EOLA1 FSIP1 CCDC50 CENPU POLD2 PDCD2L PLEKHG1 MAG CCNE1 KIFC1 CC2D2A KIF23 EDN2 CMTM3 VIP PBK MCM2 CDCA4 KLF9 WBP11 MMP23B AURKB SEC14L2 RMI2 PAFAH1B3 RFC5 ATRIP FHIP2A POLE GTF2IRD1 KMT5A PLCL2 MXD3 CKS2 CDC25C HYAL3 RARB ZNF615 KHDRBS3 NR2C2AP LIG1 PLEKHH1 CXXC5 MBOAT7 FAM171A1 TBC1D31 AGR3 TGFB3 PKIB HNRNPAB ARHGAP33 PCDHB4 KMO SUSD6 MMP2 TUBG1 TFF1 ZWINT RIMS4 FAH AGR2 MRGPRF HSPA9 PARPBP CDK6 LRG1 CKAP2 ARGLU1 CREBRF PHF21A MAP1LC3A CENPM ZSCAN12 TMEM229B IGFBP4 PDZK1 THRA BYSL IGFBP6 ARTN RMI1 KIF11 COLEC11 ZNF559 ECHDC1 MGST3 MYB ITPR1 IL20 PSRC1 CBX3 RASA1 PPP1R14B FAM149A YAP1 RUMY4 RCAN2 IL1R1 MCM4 TLE4 FGFR3 ZFHX4 HOMER2 PRKCA COL16A1 UNK MCM10 PTH2R IGDCC4 SELENOM CKAP2L SLC52A2 TEDC2 KNTC1 KIF20A GAS1 GINS4 TRIM2 SLC7A1 TEAD4 MCTP1 BNC2 G6PC3 CCNB2 RFTN2 EFHC2 BLVRA PLCH2 EVA1A MYBL1 MAP6D1 TK1 INPP4B VAPA ZWILCH TMX4 ZNF703 ASF1B SND1 PPP1CB GPM6B LRMDA FBLN5 TUBA1B TRPC1 ANXA9 GINS2 EBP MIS18A SLC26A3 TGFBR2 ZFP2 SORCS2 DOLK SLC38A10 IGFBP2 PRR15 SACS NTN4 DHTKD1 SSPN RAD51AP1 TNFSF10 CYP27B1 H1-10 EGLN2 SMAP1 DDX55 AFMID CENPN CDCA5 PFKFB4 LYST KPNA2 SRPX RAPGEFL1 BRI3BP BRCA1 TYMS PAPOLA SRPK1 MED13L CNOT6 CACHD1 QTMAN SYTL3 BORA DDR2 LIFR RAB7B VWA5A PARP1 MAP9 LARP6 PSMC3IP SUV39H1 PDGFD CCNA2 USP35 SFN EPB41L1 SKP2 NUP210 STH SLC25A39 FMO4 SGCE FOXM1 HIGD1B COX7A1 SNRPA BAZ2B SPC25 DOP1A TTK RPL35 RFWD3 NCAPG CELSR2 FBXO10 ERO1A SEMA3F WDR5 CNPY4 TPRN KIAA1217 HMMR NCAPG2 IL17RB EXO1 PSTK ACOX2 RTKN KAT2B TRO IPO4 MYO1B SLC29A3 GRPR PABPC4L CEP43 CDC14B NME1 CDCA7L ZC3H12B CDKN1C SAT2 BAZ1B PSMD2 LSM4 RAPGEF4 RHOJ SVIL SERHL2 FKBP4 E2F5 CCND2 SLC33A2 KIT ZBTB21 SIAH2 FRMD4A PASK ATAD2 EEIG1 RAB30 PDGFRA PMAIP1 LMO2 CDCA7 JAM3 CENPA USP47 PSMD3 MAFB OGN EHBP1 YDJC SDF2L1 SACK1D POLQ SCPEP1 CDC45 EMX2 PELI2 RBBP8 RARA MASTL DDX39A FASTKD4 TJP3 TMEM97 TLCD1 RGL1 PFKFB3 FANCI RERG FAS IRS1 PPFIA4 INSYN2A NHERF1 SAPCD2 ST6GALNAC2 THEM6 MCM5 RBM24 EFNB3 PDE4B CPE TUB KIF22 CCNF RRM1 TUBB4B FLRT2 TKT RCBTB2 LRRC45 TBX18 TUBA3D COLEC12 UBE2C SMAD4 ACVR1 CUL5 KRT8 FANCD2 HLF EBF1 CPNE8 NREP DLG2 GSPT1 EID1 MICB DOLPP1 LAMA2 IER3 CLCA2 SRPRB EME1 NAF1 ATP13A2 GLS RASGRP1 GOT2 PKMYT1 PHLDB2 FRZB CHAF1B EXT2 KANK1 CENPE DDIAS MAPKAPK2 MSI2 ATP6V1B1 TMEM64 DEPDC1B BRICD5 LMNB1 NUF2 CTDSPL NR2F1 MSANTD4 NR3C2 TESMIN NDP SPC24 TSEN34 TKFC GLUL NR2F6 EPS15 UBE2T ANP32B ARPC5L EPHB2 LRP1 SLC16A6 DIAPH1 CDK5 STC2 MIF CDC42BPA SKA3 RNF144A ZNF462 ZBTB20 EPHX2 GPSM2 SGK3 EXOSC5 TTF2 MTA3 SMARCA1 WLS EZH2 FERRY3 ABCA3 IMPDH1 AVL9 OIP5 ZMYND10 NDC1 SPTSSA RPS6KL1 SPAG5 FOXN3 EVL TIMELESS RECK H2AZ1 PPM1J DSE ANKRD36B NUSAP1 BCAS1 EMD PRICKLE2 LIMCH1 CA12 EPS15L1 SAC3D1 CLSTN2 PTGFRN SLC30A1 PYGL TMEM184B ANTXR2 NRIP1 DKC1 WDR18 HOXA10 ATF5 ST6GAL1 CLDN8 DNMT1 SLC25A25 MRPS17 SLC19A1 PTTG1 SKA2 NOS1AP TMEM42 ABCA5 RDM1 XPO7 HMGB2 BUB1 GPANK1 SMC2 BIRC5 CCDC74B CCNB1 SLC25A15 BMI1 RUNDC3B TFRC UGCG SYNM HJURP PIMREG PDZD2 TMEM26 LDB2 RIPPLY3 PRTFDC1 BCAT2 KL PRAG1 KCNK6 NDC80 C5orf34 AUNIP LRRFIP2 C1orf216 DHCR7 STXBP5 PPFIBP2 ARHGEF39 H2AX UBE2I FOXC1 CLCC1 CDT1 GAR1 N4BP2L1 PHACTR2 STMN1 KIF15 RET INPP1 ECI1 CDKN3 SPINK8 HSPB1 KCNK15 SKA1 ROBO1 ARB2A NIBAN1 GTSE1 HES6 LMNB2 SIRT5 GSTA4 UACA DYNC2I2 FAF2 FBXO11 PIP4P2 TWIST2 AGPAT4 CENPK TPST1 GOT1 OR9A4 CDC25A FOXO1 TMC5 PAQR4 GUCD1 CENPO YBX2 DAAM2 SFXN2 FANCG FCER1A ASB13 CENPF NCAPD3 GPX7 ARHGAP20 BPTF FZD7 LETM1 MELK ARHGAP10 ARL6IP5 SMARCA4 NOSTRIN TPX2 ANKRD33 RECQL4 GLT8D2 CCDC51 FBXO5 GLYATL2 RBFOX2 RNF44 GPAT4 C6orf141 NUP62CL STK39 KCTD12 MTFP1 SH3BP4 AP1M2 NIN BLM INCENP KIF4A ANLN CSE1L FLNB RUVBL2 IL17D STIL KERA RNASEH2A UBAP2L TOMM40 GUCY1A1 SLC5A1 PREX1 GLE1 DIP2C MCM7 MAD2L1 TMEM125 POC1A CNOT11 LRRN1 GINS3 CEP55 FEN1 VGLL3 PCNA RHNO1 INHBB TGIF2 CDK2 FMOD TPK1 XPO5 NKAIN1 STIP1 OSGIN1 CHTF8 UBL3 HSPB8 TROAP NTAQ1 ZCCHC14 OSBPL2 RNFT2 POTEG DDX41 CCDC74A PGR NCAPD2 ATP6V0B CEP135 GREB1 L3MBTL3 FEZ1 PCP2 DMD FRMD6 CLUL1 ZNF552 LRRC20 MCM6 ECT2 UBE2E3 PAXIP1 MND1 XRCC3 ADORA1 SERPINA3 CDC20 SLC1A5 SOCS2 DNAJA3 EFTUD2 E2F2 OCIAD2 PARD6B CISH STARD10 BIVM GFRA1 TOPBP1 NINJ1 CCNE2 PRC1 LSM12 SLC2A1 GLA PFDN4 SSRP1 CKS1B PTGES2 SNRNP25 HROB NTN1 TCEAL4 CLN6 KDM4B EMP1 NUP107 SLC29A2 NDN PLD1 CDC7 ANXA3 ZNF518A LPIN1 CARD19 SNX21 SLC41A2 TCEAL2 CYBRD1 KIF14 PAICS PGP NOP16 DNPH1 PLK4 ZNF25 SLC7A5 HSD11B2 DHX34 SINHCAF ARHGAP28 ARK2C POLA1 DNAJC9 SH3D19 ZDHHC12 IFFO2 MSRA DUSP16 TMEM117 PRMT3 MAP1LC3B PPP1R26 CAP2 SPART EYA2 CARMIL1 PTH1R FXYD6 CSRP2 ADCY1 AKR7A3 CARHSP1 MYO5C NEK2 FNDC3A RACGAP1 RSBN1 PCDH18 TACC3 DPCD GRK5 SNAI2 SYNC KIF12 CCDC8 LXN SLC35A2 MME RNPS1 LAMC1 PPP4C CEP85 KBTBD11 KIF20B KIF2C DISP1 PDZRN3 HOXB7 HMGA1 BCLAF3 DOK7 BSCL2 PID1 ZCWPW2 SUSD3 PDRG1 PCLAF COX6A1 INTS5 TRIB3 MBOAT1 TMPRSS2 CDCA8 DNM3 POLA2 CDCA3 ADCY9 H2AJ CTSO LPAR1 ARID5B PDGFRL ELOVL2 MFSD1 THSD4 RAD54L NEMP1 ZNF502 ASPM DLGAP5 ACOT7 LDHB MZT2A MEIS2 PCSK5 MEF2C LRRC17 ZC3H12C FN3KRP AIFM1 KIF24 TOP2A RAB3GAP1 NBEA POLE2 MAPT UROD PAM VCP HDAC11 TM4SF18 TBX15 SIGMAR1 UNG FREM1 CCDC88C RAB15 ZDHHC14 RNF123 ZMYND19 DBNDD2 REPIN1 BARD1 NOP58 AMMECR1 INSIG2 E2F7 LRR1 ZNF532 BSPRY MYC KCNMB4 DCBLD2 DIAPH3 SLC35A4 MSH6 SUB1 AURKA MYOM1 HSD17B10 FGD3 EVA1B ESPL1 CDKN2D NR3C1 GAPDH TTLL12 MAN2A1 SLC35B3 MSMB FBLN7 CCND1 UHRF1 YIPF2 BUB1B TRIP13 ADAMTS9 FLCN PPP3CA DEPDC1 MED24 PRRG1 SEMA3B TSEN54 UQCC2 TPRG1 ARMC6 ENOX2 ZNF521 AZI2 HPN CHTF18 FAM229B ADGRL2 HTRA1 WDR90
Column: 13058_2019_1223_MOESM2_ESM.xlsx-TableS11-Unnamed_12

Genes (68): KIFC1 PTTG1 FANCD2 SPTBN1 E2F7 RACGAP1 HPS6 TLL1 OIP5 CAPN13 CCPG1 ASF1B C5orf34 KCNK15 VMO1 TRIP13 NUSAP1 CDCA5 TTF2 CDCA8 CDC20 WDR4 KIF4A PRICKLE2 GOT1 NAP1L3 PTGER3 DNMT1 CCNY MELK CNOT6 PRC1 CLEC11A ZCCHC14 TYMS TROAP E2F2 CCNB2 TAPT1 POLE2 MCM7 PIK3IP1 TOP2A TIMELESS LYPD5 DDX39A ARL6IP5 ASPM KCNK6 NSMCE1 NDP ATL1 FCMR TUBA1B HMMR CDC50A EZH2 CTPS1 KIF14 UBE2C UHRF1 CCNB1 CLN8 ZMYND11 CENPF KIF11 NUCB2 KIF20A
Column: 13058_2019_1223_MOESM2_ESM.xlsx-TableS15-Unnamed_11

Genes (49): KHDRBS3 LPAR1 C5orf46 POLDIP2 GAA ANTKMT GXYLT1 ABCD3 ESR1 ADCY6 AFTPH CCDC102A ALDOC BICD2 PDS5A TCEAL4 CHIC2 TBC1D2 PDGFRA DDAH1 USP21 S100A6 RNF170 BBLN MLLT10 RNASEH2C NAPEPLD NEBL KLHDC4 LARP4B STUB1 DNLZ VMA12 KCNMB1 PAXIP1 SH2B1 PTPRU FAT1 AGPAT2 PDPN MEAF6 PRXL2C ZNF503 CDK2AP1 RNF207 CDC42EP5 PDE9A AKR1C2 MAP3K5
Column: 13058_2019_1223_MOESM2_ESM.xlsx-TableS16-Unnamed_8

Genes (66): MEF2D ALDOC TSTD1 SDE2 SPOPL ZNF239 USB1 CEBPB MIB1 ALDH9A1 VPS8 HSD17B8 FAT1 SNX27 PJA2 PPP2R5A CDC42EP5 PTPRU C1orf21 NEBL PDPN NAPEPLD COL9A2 ZNF37A PCMTD1 TRMT13 MGMT SUSD3 ABCD3 SIAH2 ZNF281 RORC RBM47 ADCY6 TMEM158 GATAD2A ZNF544 CCDC102A PUM2 NAT1 GLG1 MT1X SLC43A2 RNF207 TRIM66 KIF13B PAXIP1 AHCYL1 ANTKMT RAB24 ZNF503 RPL15 DDAH1 ZNF776 DPM3 NAXE KHDC4 SLC16A3 CTR9 BTG2 DCAF8 ESR1 MSANTD3 PLOD1 RAD17 VASN
Column: 13058_2019_1223_MOESM2_ESM.xlsx-Table_S17-Unnamed_8

Genes (35): SCUBE2 GPKOW EPHX2 TRABD SEC22B PNO1 MRPL23 GOLT1B SAP130 CCND1 VCAM1 CTTN PIGA NCOA7 ACY1 PERP DNAJC8 ACADVL NUS1 GLI3 ODF2 ESR1 EIF3G TTC17 TRIP6 ARHGEF6 MRPL50 CCNI MBIP MRPS27 SNIP1 HDAC4 PLCB1 IMPDH2 YWHAQ
Column: 13058_2019_Article_1223.nxml--Gene_symbol
Caption: Baseline expression of **1**  Genes whose baseline expression significantly correlated with the change in Ki67 (p < 0.005) based on 155 HER2− of the 178 AI-treated samplesRank by correlation coefficient (rho)ESR1Associated with good antiproliferative responseACADVLTRABDCCND1TRIP6CTTNMRPL23CCNIEPHX2IMPDH2ARHGEF6ACY1EIF3GGLI3TTC17SCUBE2MRPS27Associated with poor antiproliferative responsePERPYWHAQSNIP1PNO1SEC22BGOLT1BSAP130GPKOWNUS1PLCB1MBIPVCAM1DNAJC8HENMT1 (C1orf59H)MRPL50ODF2PIGAHDAC4NCOA7

Paper: PMC6938628
